Paper: PMC10356556
Gene lists read by software from the paper's tables and supplementary files (Rummagene). Names were converted to human gene symbols, whatever the organism studied; row order is not kept.

Column: Table1.XLSX-Table_1C-Unnamed_1
Caption: Click here for additional data file
Genes (9): KSR2, ONECUT2, LPP, ZNF704, QKI, TNRC6B, NSL1, AAK1, SH3TC2

Column: Table1.XLSX-Table_1E-Unnamed_1
Caption: Click here for additional data file
Genes (10): QKI, LPP, TNRC6B, ZNF704, DGKH, ONECUT2, ZBTB20, NFIB, AGO3, AAK1

Column: Table1.XLSX-Table_8A-Unnamed_1
Caption: Click here for additional data file
Genes (11): UGT1A8, UGT1A6, AKR1C8, UGT2B11, AKR1C3, UGT2B4, AKR1C4, UGT2B10, UGT2B15, AKR1C1, UGT2B7
